Paper: PMC12224003
Source: Rummagene, which extracts columns of genes from supplementary tables. Genes are given as human symbols even where the study used another organism, and not in the table's order.

Column: ijbsv21p4231s1.pdf-0-PDCD1
Genes (5): CTLA4, ACTB, HAVCR2, LAG3, TIGIT
